Gene lists read by software from the paper's tables and supplementary files (Rummagene). Names were converted to human gene symbols, whatever the organism studied; row order is not kept.

Genes (5): BBS9, C3, C9, PLAC8, SUPT20H
Column: ao4c06520_si_001.pdf-8-C

Genes (6): BBS9, C6, C7, NUCLEOLIN, PLAC8, SUPT20H
Column: ao4c06520_si_001.pdf-8-C_1

Genes (5): C5, C6, C7, C9, NUCLEOLIN
Column: ao4c06520_si_001.pdf-8-D_1

Paper: PMC11822514
